Gene lists read by software from the paper's tables and supplementary files (Rummagene). Names were converted to human gene symbols, whatever the organism studied; row order is not kept.

Genes (5): SLC15A4, SLC1A2, SLC38A2, SLC7A11, SLC7A2
Column: fimmu-16-1626973.nxml-Table_2-Gene

Paper: PMC12271228
